Paper: PMC5015953
Gene lists read by software from the paper's tables and supplementary files (Rummagene). Names were converted to human gene symbols, whatever the organism studied; row order is not kept.

Column: supp_g3.116.032433_TableS1.xlsx-Positional_candidate_genes-Unnamed_3
Caption: Supplemental Material
Genes (30): ACOT9, ADGRG2, APOO, CBLL2, CDKL5, CNKSR2, DDX53, EIF1AX, EIF2S3, KLHL15, KLHL34, MAP3K15, MAP7D2, MBTPS2, PCYT1B, PDHA1, PDK3, PHEX, PHKA2, PPEF1, PRDX4, PTCHD1, RPS6KA3, RS1, SAT1, SH3KBP1, SMPX, SMS, YY2, ZFX
